Gene lists read by software from the paper's tables and supplementary files (Rummagene). Names were converted to human gene symbols, whatever the organism studied; row order is not kept.

Genes (11): CUL5, CLCN3, TRPC1, KCNMA1, KCMF1, SCNN1A, KCTD20, SMIM3, TPCN1, CACNB3, SCLT1
Column: 1743-422X-7-173.nxml--Symbol
Caption: in the both data sets, eight were downregulated at 1.8-fold change or more (Table. **3**)  List of MK2 cell genes exhibited differential expression upon infection with MPV and encoded ion channels or related proteinsCLCN3 αKCNMA1MST150KCMF1SCNN1ACUL5KCTD20TRPC1CACNB3SCLT1TPCN1

Paper: PMC2920256
